Paper: PMC9582489
Gene lists read by software from the paper's tables and supplementary files (Rummagene). Names were converted to human gene symbols, whatever the organism studied; row order is not kept.

Column: crt-2021-963_S2-Table.pdf-0-ADGRB3
Caption: targeting 474 cancer- and radiotherapy response-relevant genes (Radiotron gene panel, Nanjing Geneseeq Technology Inc.) (**S2 Table**)
Genes (39): ABCB1, ABCC2, ABL1, ADH1B, AFDN, AIP, AKT1, AKT2, AKT3, ALDH2, ALK, AMER1, APC, APEX1, AR, ARAF, ARID1A, ARID1B, ARID2, ARID5B, ASCL4, ASXL1, ATF1, ATIC, ATM, ATR, ATRX, AURKA, AURKB, AXIN2, AXL, B2M, BAD, CCN6, EMSY, ERBIN, MRE11, PRKN, SEPTIN9

Column: crt-2021-963_S2-Table.pdf-1-BAK1
Caption: targeting 474 cancer- and radiotherapy response-relevant genes (Radiotron gene panel, Nanjing Geneseeq Technology Inc.) (**S2 Table**)
Genes (42): BAP1, BARD1, BAX, BCL2, BCL2L1, BCL2L11, BCL3, BCR, BIRC3, BLM, BMPR1A, BRAF, BRCA1, BRCA2, BRD4, BRIP1, BTG2, BTK, BUB1B, CASP8, CBL, CBLB, CCND1, CCNE1, CD274, CD74, CDA, CDC73, CDH1, CDK10, CDK12, CDK4, CDK6, CDK8, CDKN1A, CDKN1B, CDKN1C, CDKN2A, CDKN2B, CDKN2C, CEBPA, CEP57

Column: crt-2021-963_S2-Table.pdf-2-CHD4
Caption: targeting 474 cancer- and radiotherapy response-relevant genes (Radiotron gene panel, Nanjing Geneseeq Technology Inc.) (**S2 Table**)
Genes (42): CHD8, CHEK1, CHEK2, CREBBP, CRKL, CSF1R, CTCF, CTLA4, CTNNB1, CUL3, CUX1, CXCL8, CXCR4, CYLD, CYP19A1, CYP2A13, CYP2A6, CYP2A7, CYP2B6, CYP2C19, CYP2C9, CYP2D6, CYP3A4, CYP3A5, CYSLTR2, DAXX, DDR2, DENND1A, DHFR, DICER1, DLL3, DNMT3A, DOT1L, DPYD, DTL, DUSP2, EGFR, EIF1AX, EP300, EPAS1, EPCAM, EPHA2

Column: crt-2021-963_S2-Table.pdf-3-EPHA3
Caption: targeting 474 cancer- and radiotherapy response-relevant genes (Radiotron gene panel, Nanjing Geneseeq Technology Inc.) (**S2 Table**)
Genes (42): EPHA5, ERBB2, ERBB3, ERBB4, ERCC1, ERCC2, ERCC3, ERCC4, ERCC5, ESR1, ETV1, ETV4, ETV5, ETV6, EWSR1, EXT1, EXT2, EZH2, EZR, FANCA, FANCC, FANCD2, FANCE, FANCF, FANCG, FANCI, FANCL, FANCM, FAT1, FBXW7, FGF19, FGFR1, FGFR2, FGFR3, FGFR4, FH, FLCN, FLT1, FLT3, FLT4, FOXA1, FOXL2

Column: crt-2021-963_S2-Table.pdf-4-FOXO3
Caption: targeting 474 cancer- and radiotherapy response-relevant genes (Radiotron gene panel, Nanjing Geneseeq Technology Inc.) (**S2 Table**)
Genes (42): FOXP1, FRG1, GATA1, GATA2, GATA3, GATA4, GATA6, GNA11, GNAQ, GNAS, GRIN2A, GRM3, GRM8, GSTM1, GSTM4, GSTP1, GSTT1, HDAC1, HDAC2, HDAC9, HGF, HLA-A, HMOX1, HNF1A, HNF1B, HRAS, HSPB1, IDH1, IDH2, IFNA6, IFNB1, IFNE, IFNG, IFNGR1, IFNGR2, IGF1R, IGF2, IKBKE, IKZF1, IL13, IL1A, IL7R

Column: crt-2021-963_S2-Table.pdf-5-INPP4B
Caption: targeting 474 cancer- and radiotherapy response-relevant genes (Radiotron gene panel, Nanjing Geneseeq Technology Inc.) (**S2 Table**)
Genes (42): IRF1, IRF2, ITGB6, JAK1, JAK2, JAK3, JARID2, JUN, KDM5A, KDR, KEAP1, KIF1B, KIT, KITLG, KLLN, KMT2A, KMT2B, KMT2C, KMT2D, KRAS, LHCGR, LIG3, LIG4, LIN28B, LMO1, LRP1B, LYN, LZTR1, MALT1, MAP2K1, MAP2K2, MAP2K4, MAP3K1, MAP3K4, MAPK1, MAPK3, MAX, MCL1, MDM2, MDM4, MECOM, MED12

Column: crt-2021-963_S2-Table.pdf-6-MEF2B
Caption: targeting 474 cancer- and radiotherapy response-relevant genes (Radiotron gene panel, Nanjing Geneseeq Technology Inc.) (**S2 Table**)
Genes (42): KMT2A, KMT2D, MEN1, MET, MGMT, MIF, MITF, MLH1, MLH3, MMP1, MPL, MSH2, MSH6, MTHFR, MTOR, MTRR, MUC5B, MUTYH, MYC, MYCL, MYCN, MYD88, MYH9, NAT1, NBN, NCOR1, NEIL1, NF1, NF2, NFE2L2, NFKB1, NFKBIA, NKX2-1, NOS2, NOS3, NOTCH1, NOTCH2, NOTCH3, NPM1, NQO1, NRAS, NRG1

Column: crt-2021-963_S2-Table.pdf-7-NSD1
Caption: targeting 474 cancer- and radiotherapy response-relevant genes (Radiotron gene panel, Nanjing Geneseeq Technology Inc.) (**S2 Table**)
Genes (42): NTHL1, NTRK1, NTRK2, NTRK3, NUTM1, PAK2, PAK3, PALB2, PALLD, PARP1, PARP2, PAX5, PBRM1, PDCD1, PDCD1LG2, PDE11A, PDGFRA, PDGFRB, PDK1, PGR, PHOX2B, PIK3C3, PIK3CA, PIK3CD, PIK3R1, PIK3R2, PKHD1, PLAG1, PLCB4, PLK1, PMAIP1, PMS1, PMS2, PNKP, POLD1, POLD3, POLE, POLH, POT1, PPARD, PPP2R1A, PRDM1

Column: crt-2021-963_S2-Table.pdf-8-PREX2
Caption: targeting 474 cancer- and radiotherapy response-relevant genes (Radiotron gene panel, Nanjing Geneseeq Technology Inc.) (**S2 Table**)
Genes (42): PRF1, PRKACA, PRKAR1A, PRKCB, PRKCI, PRKDC, PRSS1, PRSS3, PTCH1, PTEN, PTK2, PTPN11, PTPN13, QKI, RAC1, RAC3, RAD50, RAD51, RAD51B, RAD51C, RAD51D, RAD54L, RAD9A, RAF1, RARA, RARG, RASGEF1A, RB1, RCC1, RECQL4, RELA, RELN, RET, RHOA, RICTOR, RNF43, ROS1, RPTOR, RRM1, RUNX1, RUNX1T1, SBDS

Column: crt-2021-963_S2-Table.pdf-9-SDC4
Caption: targeting 474 cancer- and radiotherapy response-relevant genes (Radiotron gene panel, Nanjing Geneseeq Technology Inc.) (**S2 Table**)
Genes (41): SDHA, SDHB, SDHC, SDHD, SERPINE1, SETBP1, SETD2, SF3B1, SGK1, SKP2, SLC34A2, SLC3A2, SMAD2, SMAD3, SMAD4, SMAD7, SMARCA4, SMARCB1, SMO, SOCS1, SOS1, SOX2, SPOP, SPRED1, SPRY4, SRC, SRSF2, SRY, STAG2, STAT1, STAT3, STK11, STMN1, SUFU, SUMO1, TACC3, TAP1, TAP2, TBK1, TEK, TEKT4

Column: crt-2021-963_S2-Table.pdf-10-TERT
Caption: targeting 474 cancer- and radiotherapy response-relevant genes (Radiotron gene panel, Nanjing Geneseeq Technology Inc.) (**S2 Table**)
Genes (42): TET2, TFG, TGFB1, TGFBR2, THADA, TMEM127, TMEM167A, TMPRSS2, TNF, TNFAIP3, TNFRSF11A, TNFRSF14, TNFRSF19, TNFRSF1B, TNFSF11, TOP1, TOP2A, TP53, TP63, TPMT, TSC1, TSC2, TSHR, TTF1, TUBB3, TYMS, U2AF1, UGT1A1, UNG, VAMP2, VEGFA, VHL, WAS, WRN, WT1, XPA, XPC, XRCC1, XRCC2, XRCC3, XRCC4, XRCC5

Column: crt-2021-963.pdf-3-CTCF
Genes (15): AKT1, ARID1A, ARID1B, ATRX, BRCA1, BRCA2, CREBBP, ERBB2, ERBB3, KEAP1, MED12, NOS2, POLD1, SOX2, TP53
